Paper: PMC10183583
Source: Rummagene, which extracts columns of genes from supplementary tables. Genes are given as human symbols even where the study used another organism, and not in the table's order.

Column: fimmu-14-1186170.nxml--Gene
Caption: primers were synthesized by Generay Biotechnology (Shanghai, China), according to the sequences shown in **Table 2**  Primers used in quantitative real-time PCR analysisULK1Beclin1ATG10ATG5ATG16L1ATG7ATG12SQSTM1ATG4AATG3MAP1LC3AATG14CaMKK2GAPDH
Genes (12): ATG5, ATG12, ATG7, ATG3, ATG10, ATG16L1, ATG14, ULK1, ATG4A, SQSTM1, GAPDH, MAP1LC3A
